Paper: PMC12350355
Source: Rummagene, which extracts columns of genes from supplementary tables. Genes are given as human symbols even where the study used another organism, and not in the table's order.

Column: fimmu-16-1608509.nxml-Table_2-Gene_name
Genes (6): UIMC1, POC1B, RPL10A, PRKAR2B, ELK4, PIGN
